Paper: PMC10639150
Gene lists read by software from the paper's tables and supplementary files (Rummagene). Names were converted to human gene symbols, whatever the organism studied; row order is not kept.

Column: Table_1.xlsx-Table_S1_obesity_meta-Table_S1_The_characteristics_of_included_studies_for_meta-analysis_of_plasma_serum_plasma_proteome_in_obese_patients
Caption: under the receiver operating characteristic (ROC) curve (AUROCs). This information can be found in **Tables S1**  Click here for additional data file
Genes (155): A1BG AATF ACTA1 ACTA2 ACTC1 ACTG2 ADH4 ADIPOQ ALB ALPL ANG ANGPTL2 ANGPTL4 ANKLE2 ANXA5 APOA1 APOA4 APOBEC3G APOE ARF3 B2M BGLAP C3 C4A C9 CALM1 CALM2 CALM3 CARD11 CBR3 CCDC73 CDY1B CETP CFB CFD CFHR1 CHI3L1 CHMP6 CKM CLU CMIP CNDP1 COX19 CP CPNE3 CRP CRTAC1 CXorf58 DCBLD1 DDOST DSN1 EFEMP1 EMX2 ERVW-1 F13A1 FABP4 FGB FIG4 FLII FNDC1 FUBP3 GC GCG GHRL GIGYF1 GIP GLP1R GP1BB GPR142 GPS1 GSTP1 H4C1 HBA1 HBB HDAC4 HNF4A HNRNPD HP HPX HSPA5 HUS1B IGFBP6 IL10 IL6 INHBE INS ITGA2B JAK2 KDM4B KDM4C KDM4E KDSR KIF2B KRT1 KRT9 LARP6 LCAT LEP LGALS3BP LIAS LIN7B LRRC1 LYZ MLLT1 MMP2 MTHFD1 MYH9 NCOA1 NDUFA13 NEK7 NGEF NIBAN2 NMNAT3 NUB1 ORM1 PACRG PDCD11 PIAS3 PLBD1 PNMA1 PNRC1 PON1 PPM1D PPM1E PRF1 PROZ PTGDS PTPRZ1 RBM20 RBP4 S100A7 SAA1 SCD5 SEH1L SERPINC1 SERPINE1 SERPINF1 SGPP2 SH2D1A SHBG SULT1A2 TCF7L2 TCP11 TELO2 TF THBS1 TMEM121B TNF TNFAIP3 TNFRSF1A TNFSF12 TNFSF13 TPX2 TRIM39 YWHAB

Column: Table_1.xlsx-Table_S2_Gastric_cancer_meta-Unnamed_5
Caption: under the receiver operating characteristic (ROC) curve (AUROCs). This information can be found in **Tables S1**  Click here for additional data file
Genes (145): A1BG ADIPOQ AFM AHSG AKR1C3 ANG ANK1 APOA1 APOA2 APOA4 APOC1 APOC3 APOD APOE APOF APOM BAMBI C1QB C1S C2 C4A C4B C5 C6 C8G C9 CA1 CA9 CAT CCL20 CCNL2 CD14 CD59 CDCP1 CEACAM5 CFB CFHR1 CFI CFP CHGA CLU CP CRP CTSB CTSF DCAF15 DDAH1 DEK ECM1 ENOSF1 EPHA1 EREG F12 F8 FGA FGF12 FLI1 FN1 FOLR2 GC GPX3 GRN GSN HBA1 HBB HBD HGFAC HOOK2 HP HPX HS3ST1 IGFBP2 IL7 INPP5A ITGA5 ITIH1 ITIH3 ITIH4 KAZALD1 KNG1 LBP LGALS3BP LGALS8 LILRA2 LRG1 LRR1 LTF LYZ MBL2 MFGE8 MGP MMP1 MSLN MST1 NBL1 NRAS NT5E OAF ORM1 ORM2 PCSK9 PDE4DIP PF4 PGLYRP2 PIGR PLG PON1 PPBP PRDX2 PRDX4 PROZ PSTPIP2 PTP4A1 PUF60 RAE1 RPS27A RRAS2 S100A8 S100A9 SAA1 SAA2 SELENOP SERPINA1 SERPINA3 SERPINA4 SERPINA6 SERPINA7 SERPING1 SHBG SOD1 SOD3 SRMS TACSTD2 TERF1 TFRC THBS1 TPI1 TRIM3 TTR TUBA1B TUBB UQCRC1 VTN VWF ZBTB17
